Paper: PMC2865773
Source: Rummagene, which extracts columns of genes from supplementary tables. Genes are given as human symbols even where the study used another organism, and not in the table's order.

Column: cin-2010-061.nxml--N0
Caption: pairs most strongly associated with the phenotype for human lung cancer are listed in **Table 2**  Protein interaction modules predicted to be the most discriminating markers of cancer phenotypeGene2FAM107ACAV1P4HBCHD3SRCSSR4MAPRE3EPAS1TCF21SASH1NDEL1
Genes (13): ABCB1, TNFRSF1B, SMAD3, SKIL, COL10A1, PAFAH1B1, PDK1, NOS3, PAICS, CAV1, LMO2, LMO4, CANX

Column: cin-2010-061.nxml--N1
Genes (11): FAM107A, NDEL1, SASH1, SSR4, CAV1, P4HB, TCF21, EPAS1, MAPRE3, CHD3, SRC
